Paper: PMC11206836
Source: Rummagene, which extracts columns of genes from supplementary tables. Genes are given as human symbols even where the study used another organism, and not in the table's order.

Column: pharmaceutics-16-00737.nxml-Table_2-Enzyme
Genes (5): CYP2B6 CYP3A4 CYP2C8 CYP2C9 CYP3A5
